Paper: PMC10265663
Source: Rummagene, which extracts columns of genes from supplementary tables. Genes are given as human symbols even where the study used another organism, and not in the table's order.

Column: bm3c00156_si_001.pdf-3-C1; bm3c00156_si_001.pdf-3-C2; bm3c00156_si_001.pdf-3-C2_1
Caption: bm3c00156_si_001.pdf
Genes (5): C2, C3, C4A, C5, C6
